Source: Rummagene, which extracts columns of genes from supplementary tables. Genes are given as human symbols even where the study used another organism, and not in the table's order.

Genes (11): CDH1 FLT1 FN1 MACC1 MET MMP10 PTGS2 SNAI1 SPARC SYK TIMP3
Column: 41419_2022_5285_MOESM2_ESM.xlsx-Sheet1-Supplementary_Table_2_Primer_sgRNA_and_shRNA_sequence
Caption: Human full-length ATF3, CREB1, EGR1, HMGA**2**  supplementary table 2

Paper: PMC9636131
